Gene lists read by software from the paper's tables and supplementary files (Rummagene). Names were converted to human gene symbols, whatever the organism studied; row order is not kept.

Genes (18): AFF4, CACNA1B, CEP120, CHCHD10, COL17A1, COQ4, DCDC2, DTNA, ETV6, KCNC1, NALCN, PNKP, PTRH2, RIGI, SEMA3D, SLC9A1, SNRPB, WWOX
Column: supp_btv473_SupplementaryData1.xlsx-novel_variants_dataset2-Gene
Caption: Supplementary Data

Paper: PMC4653395
